Paper: PMC12292401
Source: Rummagene, which extracts columns of genes from supplementary tables. Genes are given as human symbols even where the study used another organism, and not in the table's order.

Column: biology-14-00761.nxml-Table_2-Functional_Category
Genes (11): CAPN5 SPAG1 ANGPTL1 CCNA1 SUCLG2 MEOX1 G6PC1 MITF BRCA1 ACTC1 MTUS2
